Paper: PMC9081434
Gene lists read by software from the paper's tables and supplementary files (Rummagene). Names were converted to human gene symbols, whatever the organism studied; row order is not kept.

Column: DataSheet3.xlsx-diff_gene-id
Caption: Click here for additional data file
Genes (379): ITGA5, CASP8AP2, TMEM230, TIPARP, MMP7, SPATA2L, LIF, KDM5D, ANGPTL4, GBP1, SSH1, S100A12, ARID5A, NMU, TNFRSF17, SLCO4A1, MT1G, BMAL1, CYP3A5, ABCB1, PELI1, CXCL1, SPSB1, LMNA, MEOX2, ACP5, AMPD1, LIMS2, SLC35F2, IER3, PLK3, MFHAS1, CORIN, EDN1, PRDX4, MAFF, STC2, VIPR1, GALNT12, PLA1A, SCGN, DUSP4, MT1X, FKBP14, SFRP4, CDC42EP2, SLC26A2, ZMAT3, HYAL1, DOK5, SNAI2, F3, CCNT1, TAC1, SLC16A6, KLF6, BMP4, KDELR3, DENND3, TRIB1, ICAM1, SPINK1, CILP, KIF20A, ELF5, IGLL5, PERP, DEPP1, STC1, FOXO3, ZNF385D, ELF3, MEOX1, SUGCT, RGS1, BAG2, SLC6A14, APOLD1, RGCC, TFCP2L1, GPR87, BPIFA1, KLF9, CD69, CX3CL1, PIGA, IRAK3, MT1HL1, ADAMTS9, H2AC6, ZFYVE21, SLC25A44, CLDN5, FGR, ZWINT, SEMA3E, CD83, CXCL8, IL18RAP, RPS11, GMNN, SLC19A2, UGCG, FUT1, PDGFRL, CCR2, SULF1, RGS9, MT1M, NAMPT, GADD45B, SRPX, RUNDC3B, FMO2, SERPINF1, RHOB, ZNF165, MMP19, EGR1, CCL4, RARRES1, MT1H, SOSTDC1, C7, HPGD, TMEM14B, IL20RA, PDGFD, CD38, TDO2, FBLN2, COMP, APOBEC3B, RAMP3, RMND1, MT2A, HBEGF, RND1, CALHM2, SLN, ADM, IL33R, FOSL2, CCNB1, KLF4, TNIP3, RRAD, ICAM4, HLA-DQB2, CEP55, PGGHG, SIGLEC15, IL13RA2, NUDT6, PBK, ST6GALNAC5, EAF2, CEBPD, GDE1, TLR7, NR1D2, CCL20, IGK, BHLHE40, EIF1AY, HOXA5, MTMR12, EDNRB, HACD3, NXF3, ABI3BP, CDKN1A, DUSP5, FMO1, LIPT1, RGS16, CCN1, CCNL1, MT1E, FOSB, GPR171, LXN, ITPKC, MAK, GGH, TPH1, PPP1R10, TMC5, RGS2, CXCL2, SEL1L3, SOCS3, TCIM, NEDD9, H2BC12L, PRG4, NEFM, SERPINE1, JUN, SPRY4, MMRN1, SGPP1, TNFAIP3, ADRB2, GLT8D2, ATF3, CH25H, DUSP6, FOLR3, COL3A1, CYTL1, MYOC, IRF1, KRT13, OGN, HAS2, MZB1, SLC2A3, NR4A2, CHI3L2, CAMTA1, STEAP1, ANKRD1, IER2, WARS1, IL7R, ADAMTS1, ARC, MCTP1, POSTN, EFCC1, CXCL14, DLK1, AADAC, PCNA, PLTP, DDX3Y, MYC, LONRF1, RNF146, TYMS, ZBTB16, KLF10, CEMIP2, SPOCK2, S100A3, KDM6B, MMP12, H2BC9, NTS, SCRG1, FOSL1, C5, CXCL13, TTR, CFH, VANGL1, PTX3, RELB, KIAA0040, PIM1, PPP1R15A, ZFP36, PTGS2, VCAN, IL4R, CGA, ASPM, DUSP1, ZKSCAN7, SDC4, AGER, NRGN, HOMER1, CFI, TOP2A, DSC3, FBN1, CYP2J2, APOD, CTSE, ASPN, IRX5, AKAP13, EGR2, TBL1XR1, RALA, GINS1, GRB14, CXCL3, COL9A3, IL1R2, SIK1, TOB2, BMP2, SGK1, B4GALT5, COL15A1, C1QBP, OXTR, CYP4F3, SERPINB1, SPP1, IGFBP2, CSGALNACT1, MAD2L1, TPD52L1, IL6, ZNF331, DACH1, YIPF5, SERPINE2, PFKFB3, SERPINA3, FSTL3, IL18R1, LRRC32, NEFL, AQP5, CDH3, MCL1, NFKBIA, COL1A2, FCGR2B, FERMT1, PPRC1, ADGRG3, PER3, CD27, FOS, AOX1, SELE, MLF1, GPR18, PLA2G2A, CD79B, IDO1, CHIT1, SERPINB5, EGR3, CLU, CCDC51, CCL2, MAP3K8, RRM2, ADH1C, JUND, CDKN3, PAMR1, JCHAIN, GMCL1, IL1B, BIRC3, VPS37B, ESM1, IGF1, USP36, CA4, MT1F, EMP1, NR4A3, BLNK, PPP1R3C, PPFIBP1, GFPT2, BEX1, SLC22A3, LAMC3, UPP1, PADI2, RASIP1, FAM107A, HHEX, CSF3, BATF3, ZBED8, NR4A1, FKBP11, JUNB

Column: DataSheet3.xlsx-up-id
Caption: Click here for additional data file
Genes (147): JCHAIN, KDELR3, SPP1, HHEX, SLC22A3, GDE1, COMP, SNAI2, PDGFD, CFI, FBLN2, CD27, RARRES1, PBK, MMP7, SERPINE2, ELF5, TOP2A, CLU, SEL1L3, GALNT12, C5, PRDX4, SGPP1, HOXA5, H2BC9, VCAN, GGH, IRX5, COL1A2, APOBEC3B, PAMR1, GMNN, PERP, DOK5, PRG4, EAF2, GPR18, SULF1, NUDT6, MEOX2, AOX1, CFH, RNF146, CYP2J2, RRM2, PLTP, SRPX, MMRN1, MZB1, BAG2, IGFBP2, PPP1R3C, FERMT1, TLR7, LIPT1, GLT8D2, CDKN3, CORIN, COL15A1, CCDC51, MAD2L1, RUNDC3B, NTS, SCRG1, LXN, FCGR2B, ASPM, TMEM230, CXCL14, CALHM2, SLC35F2, CD38, CXCL13, C7, TDO2, OGN, BMP4, SERPINF1, CCNB1, TPD52L1, ZWINT, STEAP1, MCTP1, ASPN, CYTL1, CDH3, BLNK, PDGFRL, ZKSCAN7, AQP5, FKBP14, COL9A3, PLA2G2A, KRT13, HACD3, VANGL1, CSGALNACT1, FMO1, ZFYVE21, TMEM14B, IGK, COL3A1, CILP, MYOC, SPINK1, MEOX1, IGF1, GRB14, KIF20A, AMPD1, TYMS, CD79B, DSC3, ABCB1, SERPINB5, GINS1, CASP8AP2, POSTN, ADH1C, ZMAT3, NMU, GMCL1, CCR2, AADAC, APOD, YIPF5, FBN1, SUGCT, IL13RA2, CTSE, SFRP4, ZNF385D, FKBP11, IGLL5, RMND1, PCNA, ZBED8, H2AC6, CEP55, GPR87, C1QBP, SLN, TBL1XR1, TNFRSF17, H2BC12L, BMAL1

Column: DataSheet3.xlsx-down-id
Caption: Click here for additional data file
Genes (232): TTR, TCIM, LIF, MTMR12, GADD45B, STC1, IL33R, TPH1, NXF3, PFKFB3, SLC6A14, NEDD9, SCGN, SELE, IL18RAP, RPS11, MT1H, STC2, CD83, WARS1, ZNF165, CSF3, IER3, IL1R2, HYAL1, ARID5A, DLK1, DENND3, CCNT1, PGGHG, S100A12, LONRF1, KLF6, TRIB1, MT2A, DACH1, FOSB, ZNF331, FGR, RGS1, CCNL1, MT1G, RGS16, CEMIP2, JUND, USP36, ADAMTS9, TFCP2L1, TIPARP, S100A3, SIK1, DDX3Y, BPIFA1, SPRY4, EDN1, TNIP3, RND1, OXTR, HAS2, ITPKC, RASIP1, ICAM1, RAMP3, CXCL2, HBEGF, HLA-DQB2, LAMC3, IRF1, EFCC1, CX3CL1, TMC5, SERPINA3, NR1D2, KLF4, NEFL, RHOB, CAMTA1, EDNRB, VPS37B, UGCG, PTX3, CCL2, SGK1, IDO1, MT1HL1, PPP1R15A, MMP19, SLC16A6, ACP5, CXCL3, CDKN1A, MCL1, LMNA, IL6, CCN1, EGR2, ZFP36, PTGS2, BATF3, IL7R, SEMA3E, FUT1, ATF3, F3, DUSP5, RELB, SDC4, JUNB, SOCS3, PPRC1, ELF3, NR4A3, CH25H, MT1X, RRAD, DUSP6, ANKRD1, EMP1, CDC42EP2, EGR1, BIRC3, MYC, BMP2, CYP3A5, CA4, UPP1, AGER, HPGD, PER3, SLC26A2, SSH1, IER2, KLF10, ADGRG3, MT1E, FOSL2, PPP1R10, DUSP1, SERPINB1, CXCL1, KDM5D, IL1B, ADAMTS1, NFKBIA, ABI3BP, TNFAIP3, MLF1, SOSTDC1, SLC25A44, FOS, GBP1, SERPINE1, KLF9, SLCO4A1, FMO2, DEPP1, RALA, MT1M, PPFIBP1, TOB2, BHLHE40, SLC2A3, TAC1, FOXO3, ADM, NR4A2, KDM6B, DUSP4, MAFF, SPATA2L, FOLR3, VIPR1, CLDN5, ADRB2, ZBTB16, CHI3L2, MMP12, AKAP13, MAK, RGCC, MT1F, ST6GALNAC5, PLK3, PLA1A, SPSB1, PIM1, EIF1AY, FAM107A, SIGLEC15, SPOCK2, NEFM, APOLD1, CCL4, BEX1, LIMS2, KIAA0040, CEBPD, CD69, IL20RA, NR4A1, LRRC32, SLC19A2, FOSL1, CXCL8, JUN, IRAK3, ESM1, FSTL3, ITGA5, CHIT1, GPR171, CYP4F3, RGS9, MAP3K8, ANGPTL4, HOMER1, RGS2, NRGN, PIGA, ARC, CGA, PADI2, ICAM4, CCL20, IL4R, NAMPT, MFHAS1, PELI1, EGR3, B4GALT5, IL18R1, GFPT2

Column: fphar-13-805432.nxml--Gene
Caption: and presumed to be related to the effects of FZHY on PF (Figure 2D; **Table 4**)  The potential hub genes of FZHY against PFICAM1IL6FOSNFKBIASELEMCL1PCNACCNB1COL3A1MYCCOL1A2IRF1
Genes (12): FOS, CCNB1, COL3A1, MCL1, MYC, IRF1, PCNA, SELE, IL6, NFKBIA, ICAM1, COL1A2

Column: DataSheet5.xlsx-Sheet-Unnamed_5
Caption: Click here for additional data file
Genes (62): BRAF, CSF2RB, FCGR2A, BMPR2, SFTPA2, ERCC6, CAV1, FARSB, SMAD9, CHRNA5, PIK3CA, SFTPA1, FARSA, CSF2RA, RB1, MUC5B, HMOX1, SLC34A2, TUBB3, EIF4G1, PARN, EGFR, CASP8, FOXF1, TERT, EIF2AK4, NSMCE3, KIF21A, SARS2, MARS1, SFTPB, IGFBP7, SFTPD, DLEC1, KCNK3, CYP2A6, ZCCHC8, COL25A1, COPA, KRAS, MEN1, SLC67A1, PRKN, MAP3K8, CPS1, ABCA3, ITGA3, TBX4, PPP2R1B, FASLG, FAM111B, PHOX2A, TGFB1, RTEL1, CFTR, MMP1, CHRNA3, FMO2, IRF1, ERBB2, SFTPC, MPO
